Paper: PMC8640345
Gene lists read by software from the paper's tables and supplementary files (Rummagene). Names were converted to human gene symbols, whatever the organism studied; row order is not kept.

Column: fnagi-13-780489.nxml--Targets_Regulators
Caption: have been correlated with the NIHSS and the mRS scores (Zeng and Jin, 2020). **Table 1**  Human studies showing elevation of lncRNAs in ISCDKN2A−ACP5p53HDAC1FOXO3BCG5, FOXJ3, MAP3K5VEGFAmiR-424-5p, Sema3A
Genes (5): ACP5, CDKN2A, FOXO3, HDAC1, VEGFA
